Gene lists read by software from the paper's tables and supplementary files (Rummagene). Names were converted to human gene symbols, whatever the organism studied; row order is not kept.

Genes (50): JPT1, NDC80, KIF20A, RFC2, EFTUD2, RNF34, TOP2A, RUSC1, MYBL2, BUB1B, DHX8, KIFC1, SKA2, SAE1, ALYREF, SKA1, CKS2, CHAF1B, CCDC137, PHF19, PLK1, PRC1, SRP68, NCAPG, MKI67, TRIM65, TROAP, UTP18, UBE2S, EZH2, FANCI, SNRPD1, NUP205, CENPA, SRRT, KIF23, TPX2, PRR11, TICRR, H2AZ2, E2F2, GRB2, KIF18B, UBE2T, CENPM, PTTG1, KIF2C, WDR62, KPNA2, ANLN
Column: 41598_2025_98371_MOESM1_ESM.docx-0-Gene_Symbol

Paper: PMC12008208
